Paper: PMC13613193
Source: Rummagene, which extracts columns of genes from supplementary tables. Genes are given as human symbols even where the study used another organism, and not in the table's order.

Column: v1.xml-Table_II-Chemokine_chemokine_receptor
Genes (8): CCL19, CCL21, CCR4, CCR6, CCR8, CXCL10, CXCR4, CXCR6

Column: v1.xml-Table_II-CAR-T-cell_target_antigens
Genes (6): CD33, CD70, EGFR, KLRK1, MSLN, TNFRSF8
